Paper: PMC13753672 (part 7 of 61)
Source: Rummagene, which extracts columns of genes from supplementary tables. Genes are given as human symbols even where the study used another organism, and not in the table's order.

Column: PTR-40-6154-s001.xlsx-Sheet1-Unnamed_16
Genes (2144): WDR74, TIMM17A, INTS13, CTR9, DUSP6, SDAD1, MMP24, SMU1, NUP50, MCM10, RBM45, ADI1, HAS1, MAP2K3, TNFRSF10B, MED26, MNMIP1, SF3B4, ANKRD61, TIMM13, DERPC, POLR3G, FXR2, ICMT, SLC7A1, ADORA2B, SYN1, CYB5A, PDCD2L, NR1D1, CAMSAP1, TPST2, RNF115, GPR63, CTRL, LIPE, MAD2L1BP, H4C1, ABCA6, ARFRP1, SH2D5, VPREB1, SLC25A37, PHOSPHO1, SOCS1, EMILIN2, LTBR, SIMC1, VAT1, PGAM2, TMEM91, EREG, TSEN54, RUMY1, ABHD12, PLEKHM2, ETHE1, PRKAR1B, CXCL10, TOLLIP, TXN2, FASTKD2, TPRN, PPP2R1B, RAB3B, CALR3, FTL, KAT2A, ZBED5, CDH24, SQSTM1, DEDD2, CFAP300, FNIP2, MMP3, ZXDC, TOMM34, DBR1, ITPRIP, SLC15A3, SLC7A6OS, PACC1, LIN52, UBE2K, NEDD4L, UTP25, RUNDC3A, ABCC4, REEP1, WDR4, ELP5, FGF21, SLC16A10, VPS26A, MAFG, ABCF3, PGP, SMG9, DUSP1, LBHD1, RRP12, S100A3, CFAP157, GNRH1, NEK10, TRPV3, OSER1, HEATR1, KLHL2, DUS4L, ALS2, ATP6AP1, DEPDC7, NTMT1, ASTN2, PROCR, ERN1, ST14, CD151, ACADL, PKP3, MSH4, POLR2G, RBM48, MINDY1, SERPINB2, NOL11, RWDD4, SYNPO2L, NKIRAS1, TTLL7, ATP6V1H, PIP4K2C, F2RL1, NAPA, ARIH2, TAF1A, PDXP, ALDH8A1, TAF13, TUBB4B, VASH2, GALC, PUSL1, TRAF1, GAR1, CRYAB, TOMM20, PLEKHB2, ATG16L1, SLC35E3, TSLIG3A, FBXO22, BAG3, SMG5, MYBBP1A, ECM2, IMP4, HSPA14, ZNRF3, NUCLEOLIN, PLPBP, NKAIN1, ZNG1A, RMP64, SPDEF, KCNN4, CNBD2, BTNL9, MPP4, MYO19, PYCR2, GIPC2, GBA1, USP37, CARS1, IPPK, REPS1, GCLC, AASDHPPT, GPANK1, DNAJB9, SHMT1, TMEM115, COASY, PDLIM1, RSAD2, DNTTIP2, CIART, COX10, TRMT61B, LAP3, CNTF, WDR73, PIP5K1A, DDX18, RIOK2, TNFRSF12A, DDX21, HAGH, LRRC14, PSME3, PSMA6, LCT, ZC3H8, GDAP1L1, EXOSC2, BEND6, SIK2, TRIM27, NPC1, SERPINI1, POLR3D, MICU1, ATG4D, TOX4, FERMT3, GADD45A, NGDN, PECAM1, SPNS1, DUSP5, RIPK1, DYRK1A, RHOF, ITPA, TTC1, NR2C2AP, ATG9B, LCP1, COMMD4, PITHD1, XPOT, CNDP2, UTP20, NOL10, LSM1, MTMR10, DHFR, BYSL, DCUN1D4, POLR3E, ELOVL4, PHETA1, MOAP1, TBKBP1, GPATCH4, C3AR1, ZC3H12C, ZCCHC10, PHLDA1, FLVCR1, HMGA2, PPP1R14B, TRMT10A, CTSW, POLR3A, COL14A1, TRMT6, PSMC6, ZBTB40, PIGM, CCT6A, ALKBH1, FGF18, GDPD1, LIG4, TRIM36, CTSA, LAPTM4B, POLR1G, GSTO2, CCDC40, SLC20A2, LAMC2, GRAMD1C, NCOA3, ZBED4, VPS37B, CNNM4, PLIN2, SLC8B1, HGSNAT, GABARAPL1, EXOC3L1, CNOT11, RAB11FIP1, GPAT4, ATP23, ZNHIT6, CSTL1, NKRF, GET3, RCC1L, VPS18, DNAJB13, TOMM5, RIOX2, LENG1, CDKL3, SAFB, CYP1A1, ITPRID2, PSMA5, NUP54, DIABLO, KLC2, KCMF1, CCNE1, FIZ1, SLC1A2, TRMT61A, COG8, GSTA1, SRFBP1, TOMM70, NFKBIB, TENT4B, SINHCAF, KAT14, ORC1, MFSD2A, PPP1R2, ELP1, TNFSF9, ST6GALNAC4, SLPI, NCBP1, CADM4, PCTP, ZSCAN18, ZBTB9, NIP7, VEGFA, HSPA1B, EIF3D, SLC35H1, PRDX1, TIMM29, HYAL3, SETD6, DOC2A, IFRD1, BID, WRAP73, PPA1, NUDC, CTSK, NAGPA, PSMB2, SDE2, SENP3, PRSS35, DDX24, DUSP2, H2AC19, SPRING1, JMJD4, TMCO4, TFIP11, TXNDC2, PA2G4, ORAI1, MFSD11, BRME1, MTFP1, DUSP18, SAMD4B, ANGPT2, EPDR1, DNAJB2, BCAT1, PCNX4, LINS1, ABT1, SDC4, TMEM185B, HIC2, REEP6, RPA1, CCNJ, GTPBP1, PCOLCE2, CYSTM1, BLVRB, ADSS1, MTFR1L, TMEM238, RTL10, CSF2, TRMT2A, RNF19B, PSMA1, CPTP, KANSL2, SLC39A6, NT5DC3, PELO, GMPS, FAM222B, GABRB1, TXNRD3, PAFAH2, RAB15, USB1, GALR2, M6PR, TACC2, COQ10B, HOMER3, MSMP, GLA, TMEM132B, GSTA4, TMEM50B, NR1D2, SRC, GCC1, SLC4A7, CDC25A, TUB, OTULIN, WRNIP1, SMYD4, RSPH10B, GSTA5, AKT1S1, PARD6B, RNF183, TMEM60, ABI3, PHGDH, CD72, ARMC7, PPTC7, KRT5, KLF11, LGR6, GAK, SNX30, PSME3IP1, UAP1L1, MLLT11, THOP1, SCAMP3, DNAI7, THOC5, DDIT3, ATAD3A, LARP1B, PCF11, NDFIP2, CBR1, INPPL1, MRPL16, PRDM2, PHF21B, LRRC8B, RPP38, ABHD4, RNF149, PARVG, TMEM179, DNAJA2, PSPH, SLC19A1, DOCK9, U2AF1, FASTKD5, LYSET, PRMT6, STOM, NECTIN4, ZSCAN20, DDX39A, ZFP64, NABP1, EEF1AKMT3, PSMC2, WFS1, PDHX, TEKT2, RELA, CCNF, PUS3, AARS1, CELSR3, CRYBG3, SERGEF, SCO2, A3GALT2, ODC1, THAP7, MROH6, SLC6A9, NYX, MRPS6, GCLM, MCTS2, CLDN12, TAGAP, MTA2, MSH6, PARS2, CERCAM, B3GNT6, UFSP1, B4GALNT3, OTUD6B, AKAP5, CCNT1, SETD1A, WBP2, PSMA4, ZC3H10, FAM171B, SYT7, SRPX2, CPSF4, KCTD13, AVEN, RPP14, RUSC2, FHDC1, SHQ1, CHAF1B, VPS11, ANGEL1, SLC26A6, IER3, SNRPA1, HSPE1, INTS11, KBTBD4, GSR, GPRC5A, FRMD7, SPHK2, PRR13, UPK1A, GTF3C4, PIM3, RCAN1, WFIKKN1, MFAP3L, TLE1, FAM50A, MAP2K2, ATP6V1G1, MAP1S, MYO16, CEP76, SNX8, ADGRF5, TENT5C, CNPPD1, MIEF2, ARHGAP4, PRMT3, MIEN1, ADGRA3, CD68, MTTP, SLC41A2, DOHH, ORC4, DDX27, CRCP, IL33R, GATAD2A, LRRC14B, PDCD2, SNU13, HSD17B12, RBM47, LSMEM1, IL17F, ITGB7, PPP2R2A, NOP2, PIGF, SRPK1, ABCC2, LENG9, ATP6V0B, SDCBP2, NUP62, ARID3B, UBE2G2, NR4A1, SRPRB, RTN2, UQCRQ, ATP8A2, PRDX6, TEX14, BPGM, MRPL45, NFE2L3, CSPG5, USP50, SPRY2, ELK4, ABCF2, PSMC3IP, ILRUN, SSX2IP, ATP1A1, LAMP1, RHEBL1, SLC66A1, ALPI, BLOC1S3, SOCS7, MTDH, BCCIP, SLC23A3, VWF, ACOT2, ELAVL1, ABITRAM, ANKRD33B, FLRT3, MDN1, AGBL2, GNMT, UBAP1, POLN, NLRP3, UBC, MIER2, TAF12, NAV3, NOC2L, HMGXB3, UBQLN4, CHCHD4, MCRIP2, TRNP1, STK4, VPS50, EIF1, ATP6AP2, PAX3, DPF2, EIF6, ORAI2, P2RY2, HDC, DNAJA1, SLC35F6, APOE, ALKBH5, RUVBL2, SLC25A44, RNF44, CIAPIN1, ARC, INIP, PPFIBP2, RC3H1, RAN, SAXO4, NHLRC3, TOB2, LRRC58, IL12RB1, TTC27, KRT16, CLUH, UCK1, RAD23B, CACYBP, RHBDD1, SKP1, SEMA4D, CLBA1, RELT, SPAG1, DNLZ, TMEM201, KLK6, CD93, CCM2, RASGEF1B, SLC38A12, CTDP1, PGD, CHCHD2, PSMB6, HPDL, PLAGL2, AK7, DMAC2, EFCAB6, TOR2A, WIPI2, EIPR1, ENTPD5, IMPG2, SLC48A1, BPNT1, PLXDC1, NME6, CIB1, SLC43A3, THAP4, RPF1, NNAT, KPNA1, UNC45A, ARFGAP2, PCGF6, MSANTD3, HSDL1, MFSD6, SEMA7A, FAM185A, HOATZ, PWP1, LIF, ALKBH4, BBLN, EIF3G, MTRR, NUP35, GLYAT, FBXO33, B3GALT4, SLC8A2, TRMT1, PSMD8, SLC25A19, ANGPTL4, TOR1A, TFE3, DTX2, GAL3ST1, DNPH1, PPP2CB, CD14, ERCC3, TMEM236, CSTF3, RRP8, LRP10, EXOG, SIRAL1, FASTKD4, KAT8, PRPSAP1, FAM220A, MPHOSPH10, RRAGC, TAF6L, BNIP5, ZBTB2, RBMX2, HRH1, CDC34, ETV4, BAMBI, FOXK2, PFKFB4, TP53, IL18R1, MAST1, MEF2B, XYLB, RUNX1, UTP23, BAX, FTSJ3, NOM1, AFG2A, PRTG, PDIK1L, ADPRM, EXOC3L4, METTL22, CCT5, CLPTM1L, KLHL15, EPHA2, POLR2A, BLTP3B, EPC1, NOC3L, LETM1, PTGR1, PGRMC1, MYLK2, KNOP1, PSMA7, CD300LB, MTIF3, PLEKHF2, PPP1R3F, PAK1IP1, PLA2G4A, NXT1, BTBD18, FPR1, SLC35E2B, MTF1, SRGAP1, STAR, PRPF4, PARVB, OSGIN1, COA7, RNF151, TBC1D24, IFI30, AZIN1, ESD, OAZ1, FKBP4, RPS19BP1, DNAJC11, CLCN5, PTGES2, AKIRIN1, TNNT2, GRHL2, TYMP, SGMS2, CACTIN, B4GALT7, BCL2L15, BNIPL, ABCB9, TMEM192, ABHD3, NOL8, UPP1, ARL8A, ORMDL1, VCP, DUSP3, NELFCD, COBLL1, EEIG1, SMYD5, RND2, ETV5, TIGAR, PCBP1, RMC1, PUS7L, H4C8, ESAM, ITGA7, PDP2, KLK9, TLCD1, RAB3IP, TMEM232, CDK2AP2, DNAJB1, LYRM1, RETREG2, HHIPL2, HKDC1, HAPLN3, UNC13D, VWCE, PWP2, NOL9, RPGRIP1, POMP, USP31, MYO1G, PABPC1L, ANKMY1, ALOXE3, NOP16, ATF4, CTNS, TXNL4A, ARF6, IL18RAP, PLRG1, G3BP1, FAM184B, BCL10, L3MBTL2, TMEM41B, NMT1, PPM1G, PSMB7, NECTIN1, WDR12, APEX2, WRAP53, CD274, BANP, ETS2, TMEM267, MRPS18B, PPAN, AP5Z1, MPZL3, FLCN, QPCTL, CDV3, ARHGAP27, PDPN, SURF6, LRRC59, MOCS3, METTL6, FAM180A, MRPS11, PDCD11, UBFD1, STN1, MIS12, STAB1, THAP1, FNIP1, HK2, MKKS, LRRFIP2, SERPINE1, PEPD, HIF1AN, GSS, PEX16, VGF, PTPN22, SNRNP40, HMGA1, EPB41, TEN1, HVCN1, ABTB2, BLCAP, CTPS1, PRR7, SBK1, NOXRED1, DKC1, EIF2B4, CDT1, CATSPERD, AMD1, CMSS1, LRRC8D, PPIF, BDKRB2, FPR2, CACUL1, ZMYM1, SLC12A9, TRIM66, RAB31, PLB1, GDPGP1, SCML4, DCUN1D2, DPH2, OPTN, WDR55, NCKIPSD, SPRY4, BUD31, SEPTIN1, ZSWIM1, BLOC1S2, MOCOS, RNF185, EFNB3, TMEM202, CMTR2, TREML4, NOP56, HSPA4, ATP6V1B2, LIMK1, KTI12, PFDN6, PSMD2, EPS8L2, MTHFD1, SEPHS2, CFAP184, RBM42, DHX29, GRIN3A, TRAPPC10, GRIN3B, SNRPB, SKP2, MDM2, DNAH6, TMA16, GRB2, METTL16, TUT1, ZCCHC2, SLC30A1, BTBD10, GTPBP6, NKPD1, USPL1, UBB, MAP3K2, ZFP36, ZC3H11A, MRPL1, DNA2, LIN54, RCC1, UBE2O, SH2D4B, SLC17A7, MXD1, NMD3, DGKZ, DCUN1D3, CMAS, GPATCH3, IRX2, GTF2A1, USP36, MCM3, FLYWCH1, CAT, SLC16A13, ZFAND5, RPS6KA2, RNH1, YKT6, DUSP12, MEPCE, EXOSC1, XPO1, PDSS2, MED29, MRPL22, GOT1, PTP4A1, GRAMD2B, SEMA5A, ABCB6, TOR1AIP2, PIGL, RPUSD4, RASSF1, NECAP1, STX1A, MED18, DDX20, ZNF697, DNASE2, MLKL, NHP2, ZBTB17, GARIN1A, SLC39A11, STRAP, SCARB1, PTGES3, KBTBD2, B3GALT6, TBL3, POLR1E, MON1A, CCR1, CD63, MYOM1, AATF, CCL25, FAT2, CNPY3, RBBP4, DEGS1, ZSCAN12, UBL3, IL4R, SLC35B1, SLC25A26, TOMM40, RRS1, EEF1AKMT4, RBM27, CRABP2, DNAAF5, ORC2, POP5, CTSD, LGALS8, SLC22A4, CCDC106, CRKL, CDC45, CDK3, ATP6V1D, GJB3, LY96, FGFBP1, HILPDA, BSCL2, CDCP1, DYNLL2, PDE12, LTV1, UBTF, EEF1A2, BCAR3, SIPA1L3, TAMALIN, HPX, FAM53A, OSGIN2, AHSA1, VPS33A, ZCCHC3, YPEL5, PSMC5, QRSL1, ZC3HC1, HSF1, ITK, CCDC25, GPAT3, ELFN1, TRMT10C, STAC3, ABCF1, HELQ, ASPRV1, PLEKHA3, TOM1, RND1, MAOA, PSMD5, H2BC12, YJU2B, MAX, NOP9, GNL3, EFNA1, DYRK3, UBE2J2, CNBP, SAR1B, DDX54, UTP6, TIGIT, CCDC137, SLX9, SYT17, UVRAG, PSMB3, SGK1, DUSP4, PEX12, GADD45B, IFRD2, HOMER1, SAP30BP, NGF, WDR5, ABHD13, ENOPH1, MRM3, PSMC4, PANX1, ABL2, ATP6V1F, YTHDC1, MACIR, ATF3, SLC5A6, PRPF3, FARSA, ANAPC16, DIS3L, MED10, ADRM1, MTRF1L, ZSCAN25, CHD7, SLC16A1, SH3YL1, NLRP10, SLC3A2, MEMO1, WDR43, TNFAIP2, ZDHHC18, TFPT, LGALS3, RRP15, HNRNPAB, POLR2D, MOB2, HENMT1, PTTG1IP, TFCP2L1, DDX41, MREG, GRPEL1, METTL13, ZFP69, CAGE1, FAM174C, MRPS22, ETV3, LRFN4, NLK, YARS1, CLNS1A, TARBP1, QTRT2, N4BP3, TIMM23, NUBP2, RNMT, GEMIN5, RNF25, BTN1A1, YARS2, NAA50, WHAMM, ATXN7L2, GPRIN2, WFIKKN2, OLR1, RITA1, CTSZ, PDZD2, USP20, TTYH2, EFNA2, RBM15B, PRMT5, RPUSD1, STX3, NOCT, RNF225, CUZD1, EIF5, CLCN2, FCF1, SLC16A5, YTHDF2, TSR1, HEXIM1, TXNRD1, PRUNE1, AGPAT5, ANTXR2, TYW5, MYRFL, PHOSPHO2, PRPS1, TBCB, HSP90AB1, CHKA, TDRP, JADE3, RPA2, LRRC24, IGF2BP1, RRAGA, NARS1, PRDM4, GALNT10, RAMP3, CHORDC1, SLC35E4, YRDC, IBA57, FDX1, CYB5R1, SOD1, RBM8A, ZBTB43, TMEM116, UTP18, TSR3, PPP1R15A, TMEM68, RARS1, OPN3, GNPDA1, JTB, CPM, LZIC, UFC1, FAM151B, COLEC11, TSPAN5, TRIB3, GSTA3, LARP4, COX11, FEN1, EIF4G1, SIAH2, PPEF2, HNRNPC, PNPLA2, PTDSS1, NGEF, PPM1F, KRR1, ITGB2, RORA, BAG1, ATP6V1C1, DNAH10, HDHD5, SMG8, LRRC41, RANGAP1, DND1, MCM2, SLC15A4, PVR, TXNL1, UBN1, NPLOC4, CD53, CMTM6, MARVELD2, SLC25A39, GSTA2, GTPBP4, BCL7B, ALG1, IVNS1ABP, LONRF1, TTLL11, PMM1, LARS2, NLN, UTP14A, ZSWIM6, HCCS, TRMT11, ARMC6, CCDC116, PHC2, TFRC, NQO1, GHITM, GTF2H1, PPP1R15B, HSPD1, CSF1R, GLMP, ATG101, HGH1, DGAT2, SEZ6L2, MAP3K11, NFATC2IP, GGPS1, KCTD4, GDF15, PSMD11, USP14, ARL4D, SLC31A1, TAF5L, MSANTD4, PDZK1, CLTA, MEGF11, PTGS2, DHX33, ANKRD66, GGCT, HSPH1, NOL6, XK, CEP43, AMPD2, DNAJA4, IMPDH1, GPC1, EHD1, UBOX5, DDX56, POLR2L, SAYSD1, PHB1, SLC5A8, HNRNPF, KLHL42, GRPEL2, MMP15, ACOX1, SPG21, LY6G5B, USP7, TEX2, ATIC, RBM18, UBAP1L, HACD3, PEX11A, OLFM1, SLC6A8, COL7A1, CLCN7, CST6, PYCR3, TAF7, TCN1, EXOSC10, BATF3, PIH1D2, NIFK, PSMD9, SCYL1, IRS2, ARL5B, SAC3D1, NAA80, SAP30, KCTD19, H2BC21, FDXR, WDR3, POLE4, BRPF1, IER5, ADGRA1, PLA2G3, WFDC3, EAF1, SDHAF1, KRT76, POLR1B, LHFPL2, DLGAP1, ORMDL2, TMC8, PRELID3B, CERS2, JMJD6, NUFIP1, ARL8B, TFB2M, SNIP1, MMP10, TEDC2, PIM1, BEST2, DVL2, DCAF13, UHMK1, BAP1, IGHMBP2, POPDC2, CSRNP1, MYO5C, SERPINA9, SLC38A7, CAMK4, RPP40, UBQLN1, USP27X, PDHB, PUS1, ATP1B3, MED22, LMNB2, PSMA2, PHF5A, LAYN, TWNK, RAD9A, PPP1R8, KBTBD6, LAT2, ACTR5, NFE2L2, RRAD, RHPN2, SACK1E, SLC29A2, ANAPC7, IRAK2, SLC16A6, CTSL, LIN37, TECTA, CBFB, POMGNT1, TNFSF13B, RAB43, GPR35, ATP6V0C, FAM169A, EBNA1BP2, GDNF, PRKRIP1, NR5A1, EIF4A1, DHX38, BRICD5, PTPN5, SAT1, ALYREF, RAE1, AFG3L2, EXOSC4, EIF5A, GABARAPL2, PLCD4, FRRS1, DDN, SGF29, RDH13, MAFF, PTPRE, HTRA1, CCT7, GCH1, SIN3B, MLST8, RIOX1, NOA1, SORT1, ZFPM1, AMHR2, AFG2B, ATP13A4, BAIAP3, NIPAL1, LAT, TCF23, CNKSR1, MED8, DCTD, ASGR1, SPSB3, ARHGAP44, PTRH1, CRY1, SLF2, PLEKHH1, ZFR, BRAP, GTF2F1, CLPP, PPCS, GFM1, AMPD1, VMA22, SMAD7, ME2, MGME1, ZBTB39, GPS1, HAVCR2, WDR45B, ITPRIPL2, EIF4EBP1, PPAT, MRPS2, CCT8, NRCAM, KCNJ14, LTA, RBM14, TEAD4, BTG1, SLTM, SACK1H, RCL1, UMPS, UTP15, HIRA, EID3, EVPL, RBM38, PLET1, SPMIP11, HSPBP1, DNAJB6, RBM34, SMCR8, MRPL20, SLC61A1, GADD45G, RBM19, DNHD1, TUBA4A, TRIM37, SLCO4A1, PSMD12, DDX52, ENTPD6, DIP2B, POLR1A, H2AC18, TMEM183A, ST6GALNAC2, MAK16, MYD88, ZNF418, TNNI3K, URM1, CDKN2AIP, PES1, THOC6, TBR1, POR, ZNRD2, NEURL3, TRIT1, FBXL15, CLN8, CDK5R1, EIF2B3, ARHGAP22, CYTH4, ELAC2, MED6, DPM2, RNF11, TAF1C, USP39, SLC25A5, IQCK, BOP1, P2RX7, HSF2, AEN, ATF1, ACTL6A, TIPARP, LOXL4, THUMPD3, ANGPTL6, ANKRD9, ZBTB6, PPARD, SEC23B, ETF1, METAP1, WDR18, TMEM120A, FZD3, SGTA, PAIP2B, ZBTB21, NEU1, FAM89B, DOT1L, H2AJ, GTF2E1, IPMK, PCID2, SCO1, FAF1, NOLC1, PHKG1, BUD23, CEBPB, ALAS1, ZMYND19, KRT8, HSPB1, CXXC1, HTATIP2, CCDC124, CREG1, TEX10, SHTN1, TRIM69, NOP14, RNF4, PHF1, HSPB8, WDR70, WDR75, PADI2, PNO1, AHCTF1, NUP93, ASB6, CLN5, MLX, CCT3, SLC35F1, DUSP28, CCDC86, LYPD6B, APOH, BAAT, MFSD1, FBXO30, RRP9, PSMD1, GCSH, PTGS1, RASSF5, NAA25, KLHL41, GLRX5, KLHDC4, SPRYD7, WDR81, CRYBA4, TADA2B, SLC5A3, KLHL11, GNL2, INTS14, TALDO1, TTN, AMFR, HTR2A, CFAP53, IST1, YWHAG, UTP3, C1QTNF12, SLC19A2, RANBP9, SGPL1, CHAC1, GAREM2, AMPD3, ATP6V0A2, PCNA, SF3B6, SET, PSMD13, ARHGEF5, MRPL12, PIWIL2, MRPL47, DNMT3L, PSMC1, API5, PLPP2, PIGW, NT5M, TMPPE, MRPS7, RXYLT1, RIBC1, VMA12, LPIN2, LIX1, NUDT15, ZPR1, TOPORS, PINX1, PHF7, DCAF12, MYOM2, SHKBP1, HSPA8, TARBP2, PSMA3, CSRNP2, SLA, COMTD1, DNAJC2, SLC39A7, MPHOSPH6, NR4A3, CDIPT, RNPS1, SERTAD1, CBLL1, ASPSCR1, OIT3, PRRG4, NSUN2, RANBP1, FOSL1, DLG2, STARD3, TAS1R3, BRI3, GGA2, TLCD2, FRAT2, BEND3, DNAAF2, CBR3, EIF2S1, CEP85, GSTP1, ZWINT, NOC4L, CLP1, SLC25A25, PRICKLE4, LRRC47, KDSR, ATP2A2, CLK3, CYBRD1, RBM15, NOMO1, SLC11A1, OVCA2, KPNA4, RAP1GAP, ZXDA, SERPINF2, UQCC5, SPRR1A, CPXM1, TMEM158, TGM3, TESMIN, HDAC6, NME1, UBE2T, E2F6, HSPA4L, PLEKHG6, YBX3, SLC5A5, SLC16A11, DHX37, TMEM33, PIAS4, GP5, KBTBD8, PSMB4, ARID5A, CHPF, ARL4A, SH3BP2, DDI2, MYH11, CLPTM1, CACNA1B, SLC18A1, UPF1, HBEGF, ZSWIM4, CFAP74, SCN11A, CHRNB2, FTH1, FUCA2, HEPH, C1QBP, DGKE, NOB1, PYGM, PFDN4, OTUD3, LANCL3, TRMO, AAR2, TXN, KLF5, UBTD1, KIF2A, GALNT11, PRRG2, NIPA2, USP10, ME1, SRXN1, SLC20A1, VCF1, TATDN2, PPRC1, SHLD2, STIP1, COPRS, CERS3, PREP, AVPI1, DUSP9, DHX8, ABCC1, RNASEK, DCUN1D5, GON7, WDR38, OGG1, LEMD2, SSTR5, CEBPZ, RAB33A, URB1, MRPS18A, ACOT13, ATP6V0D1, IL1A, PLAA, NUP153, NUPR1, COPS8, MBD1, RAB20, NUDT6, FBXW10, EIF3B, DGCR8, HSPBAP1, DPF1, PPP1R10, TMED5, TXNL4B, NOP58, RETREG3, WDR46, PRR18, CDKN1A, HOXB4, SRM, CSTB, KRT14, NUFIP2, TRUB2, TOR1B, SERAC1, MTHFD2, PSMD4, TNFRSF21, FASTKD3, SAE1, SMURF1, PSMB5, NLE1, ACSBG1, TSKU, SLC2A1, NASP, OASL, PSMD6, SLC25A38, MEX3B, PRMT7, ORMDL3, RASGRF2, SMN1, INTS12, ARV1, ATG14, WDR89, AHCYL2, SURF2, BPIFC, KLHL21, SLC17A5, UBE2F, SPX, HSPA1A, TMEM120B, CHD1, SLC6A4, AGRP, APBA3, GET4, PPP2CA, UTP4, PSMD14, LRP8, NPC1L1, UQCC1, TAF4B, CREB3L3, TSHZ1, UNG, NUDT9, VAC14, TBC1D2, PDE2A, HAL, CNOT9, CD300A, MAGOH, SFN, GLUL, GSTO1, RAB5IF, JAGN1, SMOX, RPUSD2, TERF2IP, ERCC1, RCE1, PSMD7, CSTF1, PEDS1, PPFIA4, SLC1A4, LYSMD1, IL20RB, RHOBTB2, TRMT44, DGKD, PHF23, DDX31, AXIN1, MRPL46, CYCS, EAF2, HMOX1, PARL, SLC25A33, RRN3, ERCC8, CFAP161, RPL7L1, KRTAP1-5, CD9, GFER, BRF2, PSMD3, IFITM10, RTN4IP1, RUVBL1, PSMC3, PLAUR, SLC7A11, APLNR, STK35, GML, DPP7, RENBP, POP7, NAA16, HYOU1, EIF1AD, TGIF1, JPH2, RASGRP2, MRPL38, CIPC, GPN1, FOXL1, MUL1, QDPR, RTCA, MRPL3, ARFGEF2, BLOC1S4, AARS2, LCOR, NMNAT1, RRP36, RANBP3, LSM3, EPS8, MAPKAPK2, EGFLAM, MMP13, CCDC51, MRPS30, MED17, EIF4A3, LSG1, GTF2F2, TMEM11, H3C15, GRTP1, DUSP10, NIF3L1, TIMM10, FITM2, MMD, KLF16, SELP, SPTBN4, PLCXD2, GLMN, POLR2H, TEX30, ADSL, VAPA, ADRA2A, INSL6, INO80E, CCDC117, CTSB, CHD5, ATG5, SUMF1, CGAS, CYTH2, CNGA3, EMC6, ZFHX2, GEMIN6, MAD2L2, GPR19, EEF1E1, GPN2, TRIM17, HSP90AA1, FBXL22, ERCC2, TMEM268, TESK1, NDUFAF4, UTP14C, CHPF2, RNF8, PIK3R5, PLK3, TDG, SF3A2, CNPY4, GBE1, MED28, MAPK6, BAZ1A, SLC10A3, COX5A, RSL1D1, PGAM5, ABR, LMTK2, BTG3, GRHL1, ZFAND2A, IL36G, SNX11, BRD2, LCMT2, H2AZ1, SLC35C1, MRPL35, FBL, EFTUD2, MRTO4, LYAR, CCNO, GRWD1, MEP1A, SUMF2, ST13, MAFK

Column: PTR-40-6154-s001.xlsx-Sheet1-Unnamed_18
Genes (438): BCL2L15, FANCD2, ACOD1, TSKU, PIK3R5, CCDC184, DGAT2, ECH1, NPR1, VGF, NGF, ACADVL, RAD51C, PAM, UPP1, EPPK1, AQP3, CHD1L, SEPTIN4, NOS2, TUBD1, GPR149, FEN1, SPRR1A, DARS2, FOLR1, THSD4, HMGCS2, FBXO2, PLK1, CYB5A, HSPA4L, TTC39C, ARHGAP44, CTSW, DMKN, GSTA3, CPT1A, CSF1R, GTF3C5, PAQR7, QRSL1, TMEM132A, ICA1, BUB1B, DEPDC7, SLC48A1, GSTA2, PDE1B, AKAP6, SNTA1, AIF1L, SLC39A4, CMC2, MRPL16, CDH24, MARK1, ID2, ABCB6, SLC25A34, CD93, TXNRD1, ASIC1, NFATC2IP, CALR3, FABP4, HRH1, SLC1A2, CDCA5, LVRN, SPTBN4, PDE2A, SPC24, TEDC1, AMPD3, MMP10, GSTA5, RAB37, CCDC124, GSTM1, STRA6, VNN1, OLR1, PRR7, ADORA2B, MFSD6, UVRAG, AMIGO1, SQOR, LGR6, MTARC2, IL1A, CCNF, ITGB7, MMD, SLC15A3, MPC2, ENTPD5, STEAP4, IGFBP4, KIF2C, ANGPTL4, GRAP, FRAT2, ADA, SLC25A20, CD300LB, TLR4, ABCC4, XDH, DCTPP1, RAD54L, GSTA4, DNAJC12, TSLP, IL13RA2, FAIM2, GALM, TIGIT, TNS4, C1RL, PDK4, RNF183, SLC40A1, TNFRSF9, LACTB, TMEM119, AQP5, MAPKAPK2, PRDX1, MRPS6, RFC5, MRPL45, NES, ETFB, IL33R, PRTG, NELFCD, ABI3, ASB4, TIGD3, THEM6, SLC22A5, TMEM179, CCL2, RETSAT, GEMIN6, PEX11A, HMGA1, DPEP1, EPS8L2, CADM4, DYRK3, PTGIR, KIF22, EPHX2, WFDC3, GASK1B, SLC25A5, KLK6, NOP10, HMOX1, TESMIN, GCLM, DNAJB13, DIPK1C, IL4R, HIP1, SSTR5, PPARG, FGFBP1, ALDH3A1, CHAF1A, GRHL2, USP50, KLF11, RMI2, AGT, S100A3, MICU1, BRICD5, EMILIN2, HSDL2, IL12RB1, ITGB2, HSPB2, DNMT3L, FHOD3, PTGES2, GSTO2, PTGS2, BPGM, EXO1, IBA57, ALAS1, FBXO24, WDR93, DPT, CBR3, ID1, NRXN2, NRGN, CAMK2A, FTH1, HLF, LAMC2, IL16, ISCU, GSDME, CHTF18, APOB, CISD3, SOD2, ACAA2, GTSE1, RFC4, DUSP1, HPDL, SCG5, CRYAB, GNA14, NXT1, PPBP, HASPIN, PLIN2, DMTN, CCDC30, POP5, PLA2G4A, RAMP3, STYK1, TCF19, GSTP1, CIAPIN1, CAD, SLCO4A1, CMTM5, SACK1D, MMP13, GALNT11, CD14, SLC22A23, MYO16, COQ7, SBK1, TBC1D2, EEPD1, CD300A, RNASEH2C, RAD51B, SHANK2, NQO1, TMEM38B, CYP26B1, TMT1B, ARC, SSTR4, ZXDA, RANBP3L, UFSP1, GSR, SMOX, GCLC, BDKRB1, SLC45A3, LRRC8D, ACCSL, KIFC3, NMNAT3, IER3, CLDN15, LOXL2, PTGS1, NUDT1, GSTA1, RAP1GAP, EXOC3L4, NADK2, RASGEF1B, MCM5, TWIST2, GDA, CEMIP, LIPE, NUP93, HAUS4, RELT, OIT3, ATP8A2, EME1, DUSP2, PCDHA9, CHEK2, TCN1, CFAP161, COPRS, EHF, PPCS, SRXN1, M1AP, ADGRF5, DNPH1, KRT10, ATOH8, SHKBP1, PGD, CEBPB, TNNT2, CD24, DEPDC1B, TLR7, CCL7, HRCT1, IL18RAP, SLC11A1, PRRG4, AARSD1, ESPL1, ASF1B, ESD, KLK10, MCM10, TUBA4A, NME3, MAMDC2, KANSL2, PSCA, ACSBG1, FNDC9, ABCC3, IL36G, ATP8B4, PHLDA1, FTL, CLCA2, SLC25A10, TALDO1, FMC1, TOMM40L, SELP, LTBP1, AUNIP, TIMM50, DUSP9, RAD51, GLUL, RECQL4, SPAAR, PTGDS, PRKAR1B, CDK1, PRAM1, FGF23, SPRR2B, AOC1, ELFN1, NEURL3, LRP4, MREG, VAV3, SUMO3, ABCD2, FGD3, ETHE1, ALDH9A1, RND1, HSPH1, TK1, AURKA, BDKRB2, CSRNP1, SNCG, C1QTNF1, UPK3BL1, ALDH1A1, PITPNC1, OLFM1, SERPINI1, CYFIP2, SRPX2, SYN1, ARL14EPL, POU2F2, SKA1, ACADL, ANKRD34A, CFB, UCP2, CXCL5, RPA2, GALNT15, NHEJ1, DHRS3, POLD1, SERP2, GIPC2, TIMELESS, BLVRB, SORD, NUF2, ATP1A1, RNF128, IGFBP7, AURKB, FER1L6, RANGAP1, ASGR1, MMP3, DLK2, PROCR, FAM180A, PHOSPHO1, TBL3, STC1, FOSL1, UQCC2, BAX, MMP8, SAA1, FANCI, CACNB3, GPC1, KRT76, CCNO, NCAPD2, SLC16A5, NAGPA, ECI2, RAPGEF5, PBK, NWD1, UBE2T, CDC45, GDF5, DNAH6, TYMS, SAYSD1, ALPL

Column: PTR-40-6154-s001.xlsx-Sheet1-Unnamed_19
Genes (766): LFNG, CERS4, MT-ND5, UVSSA, PRPF39, PLCB4, VEGFA, PDGFB, OGT, FOXRED2, COXFA4L2, TPPP3, SYNPO2, CALML4, CATSPER2, NSDHL, STX1B, CCDC39, PAPOLB, HSD11B1, IL34, STAT2, ABCA4, FAM135B, ITGA11, CAV2, ALDH1L2, ZMAT1, TMEM87B, CD46, ABCG4, ZBTB1, ARHGEF15, CYP11B1, GPR35, SLC66A3, TGFBR3L, PLPPR3, RNASE10, OAS2, LRIF1, DLGAP2, JRKL, NHSL1, PCYT2, SMOC2, PKP1, NBEAL1, KDM7A, PRKCG, GPR75, FOXO6, PLXNA3, H3C2, ZBTB16, MECOM, RALGPS1, ANGPTL6, CAPNS2, SFRP2, ITGA1, DDO, CTSO, ACVRL1, MAGT1, DDR2, UGCG, RNF138, CBLN3, NNAT, TMEM95, SERPINC1, SLC25A36, HYCC2, SYNM, REV3L, SCLT1, PLAG1, GAS2, RNF207, P2RY6, SAPCD1, FMN1, REXO2, ASPN, CDKL2, MFSD2B, ITGB4, ADHFE1, LPCAT2, NID2, CWF19L2, TMEM132B, HID1, PNISR, SPON2, RP2, MAP2, NCAM1, EMC2, SANBR, SPTB, LRRIQ3, LCA5, CCSER2, MAML2, DYNC2H1, OGN, LRRC14B, ACOT11, THSD7A, RYR1, SCAI, GPBP1, SPIB, ATF3, MYLK, ZCCHC7, FNDC1, GPR88, NHLRC4, ADAMTSL2, LAG3, TRPV1, GOLGB1, ACTG2, PLEK, CDON, FDFT1, PGK1, CDHR1, STK3, CEACAM1, MTM1, GPR137C, DNAI4, ARHGAP20, ULBP1, FHL2, EDIL3, MVD, SELENBP1, POSTN, SCN7A, ANKRD35, H1-4, H2BC6, IGIP, AIF1, SOCS2, MAF, HPX, TENM4, TRIB3, USP2, AOC2, TBC1D8B, TCEA3, UBXN11, LZTFL1, TLR3, GDPD3, SEMA4G, ZBP1, DPEP2, SORCS1, TMCC3, LYSMD3, KTN1, PROKR1, ARHGAP29, AMT, ADAM8, DHRS9, MBNL2, UTP14C, ADGRG6, ERICH3, TBX6, SC5D, LGI4, IL11, ZCCHC18, RAB27B, PILRA, LAT2, GBGT1, NR1D1, ARHGAP5, NRBP2, GLS, CCDC148, CAPS2, RGS8, ACSL3, MYO9A, RAPSN, P4HA1, LCAT, TSPAN32, FXYD3, GPR85, PDCD4, GRPR, MUC2, CFAP210, NCKAP5, FXYD1, LCA5L, DNAAF3, CPEB2, UPRT, PI16, MYO7B, TXNDC16, STARD4, ARID4B, RFX3, PDE1C, DTNA, HMGCR, MEGF6, IGF1, TMEM120B, OSTN, FZD4, MAN2A1, ITGBL1, IDI1, CYP27B1, KANTR, INSIG1, CPA1, GULP1, LRRCC1, PNLDC1, PCDHGA9, AGER, INHBA, ITGA2B, ZAN, HSD17B7, CHADL, ACACA, APLN, RAB36, ANKRD13D, FERMT3, PRSS22, SNED1, LRRC39, LSS, OSR2, GHR, SCD5, CHAC1, C1GALT1, BRWD3, CYP2S1, PITPNM3, TBXA2R, PDZK1IP1, PCMTD1, SSC5D, ACSS2, SLC7A5, TNFAIP6, GGT6, SVIL, FMOD, AVIL, CNTD1, SLTM, ELOVL6, EBF1, FAM227A, FZD5, ZFPM2, TUBB2B, LRP2BP, MASP2, MFAP5, ANKRD37, AK4, BCL11B, RRM2B, AOC3, DCLK1, CLCN3, FSTL1, KLHL33, GPER1, TSC22D3, SP4, ZFR2, TTLL3, CAPN11, NOTCH1, PAPPA2, TRABD2B, TRIM29, TMEM184A, KLF8, PRKAB2, NPR3, CHRD, DENND2D, TMEM44, KYAT3, ARHGAP33, ATP13A3, ACADSB, MINDY2, LRRC71, CYB561, KLHL28, SPATA1, APPL1, DZIP3, ENO2, PCYT1B, H2BC4, PRUNE2, CLDN19, PMVK, SLC12A2, LOX, OMD, KRT19, LDHD, TDRKH, KIF5C, EEA1, TNNI3, WNT2B, JMJD1C, FN1, HAS1, NOX4, SLC5A5, BRAF, IL1RN, P2RY2, TMEM170B, CLDN9, TNR, ADAMTS1, TLCD3B, C1QTNF5, DCN, MTSS1, CCDC80, CHML, MAPK12, FST, IL18, COL11A1, ZFC3H1, MMP9, SLC17A9, PRR18, PSD4, HSF2BP, HOOK3, ANO1, SOX9, DUSP5, SH3BP2, SUSD2, COL2A1, ADAMTS15, KRT13, EBF3, POLR3G, ZFP62, RND3, PI15, LIPG, SCRN1, GRIA1, DENND11, AHR, GNG2, ITGA6, PTN, GARNL3, DLK1, AIG1, SH3BGRL, PCDHGA4, MAMDC4, CSRP2, C1QTNF12, KRT16, DDIT3, FAM20A, PDZD7, GLIS2, CACNA2D1, ECM2, VILL, TMEM255A, SPARCL1, NCALD, KLF6, CHMP4C, KIRREL3, LRRC17, ERO1A, GPR68, COL6A5, GPR162, AKAP11, SMARCA1, APOL6, ADAMTS16, H2BC8, TIMP3, COL28A1, FAM162A, NPPB, MYADM, FBN1, SPATA20, FAR1, FBXL2, ULK3, MN1, PCDHGA12, OVGP1, LRRC27, KIF5A, BNIP3, FGD2, PHEX, H1-3, SEMA3F, CELF3, RAB30, TASOR2, N4BP2, SH3TC2, CLCN6, PLXNA4, ADRA2A, COL5A3, CD248, JCAD, COL5A2, CXCL10, TTC14, ERRFI1, CFP, ADAMTS6, PPM1K, RNASEL, CCDC186, TNFRSF18, CLDN2, BRCC3, PRSS27, FCHO2, SPACA6, H4C11, ATP7A, MVK, ALDH6A1, GPC4, SAMD9L, KLHDC8B, JAG1, ENOX1, GFRA1, AKAP5, EPM2A, HCN3, OAZ3, NTRK3, MARCKS, RGS11, IZUMO4, CARNS1, MEDAG, GPR173, LRRC75B, ARNT2, BHLHE40, RB1CC1, DBT, DENND4A, USP53, TMEM191C, PDP2, RAB11FIP2, ARID5A, THOC2, ACTA2, H2AC6, KRT15, MT-ND2, TAGLN, CAV1, MAP1B, GABBR1, ANXA8, STBD1, CCDC152, NR6A1, TUBB3, GNG3, CDSN, ATOSB, ADAMTS14, BOC, PCDHGB1, NDRG1, ZC3H7A, SERPINB8, AFAP1L2, PLEKHN1, RWDD3, EGR2, KCNN3, SLC12A5, HAS2, NPFF, SLC16A4, FAT4, ANKRD12, GGT5, NKTR, LAMB3, PCDHGC5, H1-2, PANK3, SYCP1, ADAMTS12, LRRC4C, NECAB3, H3C14, SYTL1, CPED1, SLFN5, TAS1R2, SLC18A2, ARL4D, CLOCK, CNGB1, S100G, NEGR1, DNM3, ABI3BP, ADD2, CORO2B, CD34, ATP2A3, PLEKHA4, TNMD, DUSP8, TNNI2, TMEM72, SLC36A2, CHM, TINCR, MBLAC2, MANEA, PIWIL2, FBLN2, CYB5R1, PYROXD2, UBN2, P4HA3, SLAMF8, CSGALNACT1, SLC35G2, PPP2R3A, EXOC5, OSR1, SLC7A3, ECSCR, KCNRG, FDPS, DUOX1, PPL, ANK2, COL3A1, VIM, TNFRSF14, IGF2, VGLL3, RBMS3, LPAR4, MCAM, ADGRE5, SYNC, ABCB11, APOBR, SERINC4, AFAP1, PSD3, COL5A1, PKIA, NEMF, TM6SF2, ANKRD1, LCORL, PTCH2, PLK2, P4HA2, RAB40B, SOHLH2, GBP7, TG, ATRX, MAP9, EPHB6, MTURN, AKAP9, MERTK, KDM6B, MGAM, ZMYM5, PAPPA, NREP, CLEC2D, SELENOW, ABHD18, ATXN1, TM7SF2, KRT83, CGN, LUC7L2, SLA2, GREM2, MX2, FOXC2, TNC, DQX1, MSMO1, CCDC17, SYT13, PNMA1, MTMR7, TRPM5, THY1, ZDHHC20, SULF2, ROCK1, ARRDC3, CREB5, ATP11C, CLN3, WDR72, PCM1, ARHGAP27, COMP, STMN4, SAP25, SACS, RTN4R, GPC6, PHIP, GRAMD2A, FLT3LG, DCHS2, ERBB3, ZNF292, FOS, CLCF1, S100A7A, MFAP4, EFCAB8, BBOF1, SQLE, NEXN, SAXO2, TBX15, PLAC1, AP3M2, HGF, PHYHIPL, CIART, HVCN1, KLF12, MX1, CPXM1, ACP3, IKZF2, LRRC55, RGS2, NLRP2, TET2, VPS13A, CEP290, SLC22A1, ARHGEF9, IQANK1, ZFP57, VCAN, DAAM1, HECTD2, CCN4, TRAF3IP3, ANGPT1, PLP1, TLE2, GBP4, OXCT1, SLC1A5, LIFR, UNC13C, MYSM1, TRIQK, USP18, HMGCS1, TLR6, CP, ARSJ, PTGER1, PCDH18, RNF32, H2BC9, FBLN5, SMIM40, SULT1A1, CNGA2, PHF19, AACS, ABCA9, AP1S2, SORBS2, FAM161A, PHYHD1, ITIH2, PPP3CA, ODAD1, GGT7, APOD, CD74, TRPV2, SEPTIN7, PDK1, ZBED6, RASSF4, COX6A2, RIF1, AXDND1, EFCAB3, WFDC12, NUP210L, NPNT, NR2F6, MT-ND4, CWC22, MOSPD2, ISLR, PROB1, GPHA2, PCDHGA2, MYMX, CFAP46, NPAS3, MPHOSPH8, DDX60, COL20A1, EGR1
